Paper: PMC10353822
Gene lists read by software from the paper's tables and supplementary files (Rummagene). Names were converted to human gene symbols, whatever the organism studied; row order is not kept.

Column: ppat.1011477.s001.xlsx-GGK_SUMO_Sites-Gene_names
Caption: of at least one experimental condition and were carried forward for statistical analysis (see **S1 Table**)  Mass Spectrometry data on SUMO-modified peptides.(XLSX)  Click here for additional data file
Genes (681): POLR1E RANBP1 PASD1 GLRX3 FUBP3 ZMYM2 ZNF687 RBM25 HMGA1 GRHL2 ZFHX3 ZKSCAN4 G3BP1 RAD18 ILF3 RPS15 CTBP2 GTF2I KDM5B BANP TOP2A TDP2 L3MBTL2 SERBP1 ZBTB11 DNMT3A SRSF1 CASZ1 ADK ATXN2L CCT5 CCNL1 TPX2 COIL ABCE1 UBE2D3 RPL21 PPP2R5D ZNF282 ZBTB43 ZNF318 SUDS3 ZMYND11 CTTN BRIX1 EGR1 FNBP4 AHSA1 HCFC1 BRD8 MBD3 ZFP1 RPL19 CGAS UBN1 RPL23 VASP UTP18 MTA2 CEBPZ LLPH MPHOSPH10 EHMT1 HDAC2 ZC3H14 IKZF5 NOP56 UTP14A MATR3 CDC73 SRRM2 RBBP5 GAR1 PRRC2C SAMHD1 HNRNPA2B1 GNL3 ZNHIT6 RPS2 PSMD12 SLC25A24 NKTR ZNF189 ZNF592 OR51F2 SYMPK PRP4K PARP1 FPGT RRP15 MZF1 RAB11FIP1 RPL29 ZNF444 PKNOX1 TCOF1 HNRNPU THOC3 FOXP1 ADD1 TRA2A ZBTB26 PFDN6 CACTIN UBA2 HSF2 ESRRA TRIM24 RLF RALY KMT2C KCTD1 PTMA CHORDC1 GTF2IRD1 JAKMIP1 NR3C1 PABPC1 XRCC5 EIF4A3 ERF UTP4 RPS25 GATA4 SMCHD1 DIDO1 EIF5 SP3 FBL MBD1 HNRNPD C3orf38 ETV4 UBE2N H2BC14 DHX38 KLF3 SSB DNAH1 MKI67 CIZ1 RPL18A GTF3C2 ZNF746 PCGF6 BCL7A FOXP4 PUF60 EFTUD2 CENPB NOL10 RSRC2 PAF1 CBX5 FKBP3 LYAR PCNA ATRX CD2AP ATF4 H2AX C1orf35 MAFG ZNF614 MYBBP1A RPL14 ZNF770 PBRM1 EMG1 ZMYM4 HNRNPK RPL3 MED6 GATAD2A ZNF18 HNRNPL UBXN7 FOS CAPG ZMYND8 ZNF326 PAXBP1 ASXL2 PSTPIP2 KDM2B UTP23 SNRPD2 DDX46 BCAS3 CTAGE6 ZNF106 SAP130 ZNF296 NFATC2 SAP18 KMT5B PRDM2 PIAS2 RSBN1L USF1 SP1 ZBTB17 PES1 TOP1 DDX18 TFE3 PHF13 NCBP3 KARS1 DYNLL1 KRT19 RPL26 UBE2I ZNF24 CDK12 ISG15 HNF1B NUCLEOLIN BCL7C LMNB2 FLNA CDC5L WDR12 SCAF11 RGPD4 BAZ1B NSA2 YEATS2 U2SURP ITPRID2 HOXB9 RPL34 WDR3 EXOSC3 ZNF644 RPS8 NHP2 RBM28 TP53 DDX21 FOSL2 USP7 PHF10 CCAR1 MED1 TNIK TAF5 LMNB1 SUPT16H SURF6 HNRNPM SUPT7L TRIM33 HPRT1 LARP7 MECOM MPHOSPH6 ZNF362 SNIP1 RNPS1 KLF5 SS18 LARP1 FIP1L1 PLIN3 TRIM28 RPLP0 SKIL PRPF40A PSMA1 SRRM1 ARCN1 CEBPB CAAP1 CBX3 STIP1 ARL6IP4 TPI1 SMARCC1 CBX2 JPT1 ADAR HSPA5 PRDM11 IKZF3 WDR33 SMARCA5 ZNF800 SPAST SON PIAS4 DGCR8 NFAT5 ZNF280C HDGF SRBD1 PWWP2A UTP3 RPS11 DDX19A ZBTB37 CHD4 TASOR INTS12 NKRF PSMD8 MLLT1 HOMEZ SYNE2 LSM4 NONO ZNF652 ZBTB39 WDR75 FOXM1 HNRNPR POLR1G SETDB1 ZNF202 ORC2 QRICH1 WIZ EPB41 NACC1 PHIP RAN ZBTB25 CALD1 EXOSC10 TAF2 KHDRBS1 RUVBL1 ZNF776 ZBTB33 INTS4 ZNF445 PRDM1 EPB41L2 POGZ H2BC13 ZCCHC8 C14orf93 YTHDC1 ZSCAN25 SUMO3 PIAS1 H3-4 KAT2A UBR7 POLR3F RBBP4 ZNF827 SAP30BP RPL13 TAF12 ZMYM3 MEPCE ACTR5 LCOR ACIN1 DNMT3B NCOR1 INTS3 SKP1 ANLN ZNF518A PNN PRPF3 PCF11 ZBTB40 MYO1B HMGN2 DDX50 RBBP7 NOP16 NCOR2 CCNK KAT6B DPF1 DMAP1 RPS3A IKBIP ZCCHC7 EPC1 NOL9 DDX6 RPL11 NKAP SAP30 LAS1L RPS3 ABLIM1 WDR5 SMARCC2 OLAH NSMCE2 UBE2K KRT8 SF1 RPAP3 HNRNPUL1 ZFYVE19 TFPT ZKSCAN2 WEE2 POLR3D EXOSC2 ZNF335 TOP2B RBM14 RPL7A ZBTB1 MORC3 CORO1C SART1 ZBTB38 PML INTS10 INTS7 TOPORS RSBN1 ZNF608 RSF1 ADNP2 ACTL6A BMAL1 HCFC2 SMC6 POGK ZNF789 RPL26L1 GTPBP4 WDR43 ZNF212 NFRKB NSD3 CHD9 HMG20B DDX24 PRPF4 RRP9 RNF2 CDCA7L SUMO1 DNTTIP2 EXOSC9 PTBP1 SMC5 DPF3 GLYR1 RERE MPHOSPH8 SUMO2 EEF1B2 ETS1 SMARCB1 ZBTB21 SUPT3H HSF1 ERH SARNP DKC1 POLR3E CBX1 XPC ZNF263 ZBTB46 ZNF567 GATAD2B THAP11 EMSY ARID3A NAT10 BRMS1L MACROH2A1 XRCC1 HNF4A BMS1 MAP4 FIGNL1 RANBP3 MSANTD2 LMNA YY1 MLLT3 EBNA1BP2 INO80E MGA NOL7 MIDEAS DPF2 NFIL3 NOLC1 ZBTB12 TFEB ARID2 SRSF7 MTA1 ARL14EP KMT2A CDCA7 SF3B2 SSR4 MBIP PTK2B H1-4 PPP1R10 GSE1 PSMD9 RRS1 ETV6 NIFK RANGAP1 MAP7 RPL4 ZNF12 IRF2 THRAP3 RSL24D1 RPL23A DDX51 DDX39B NCOA2 REST DDX39A SIN3B RBM22 KCTD15 ZFP62 ADNP LASP1 RANBP2 SNW1 NSMCE4A ZNF446 CEBPA BEND3 KDM1A TAF6 ZNF148 ZNF646 MITF FOXA3 REXO4 FOXC1 NUP50 SP5 TADA3 TAF1 CTCF BCL7B KRR1 RPL27 RPL6 ATF3 CBX4 ZMYM6 CCT8 BCORL1 DYNLL2 ASH2L ZNF618 BRD4 BAZ1A HIPK1 CKAP2 ZBTB2 ZFR COX6B1 TCF20 RSL1D1 FTSJ3 SAFB2 RREB1 BCLAF1 RXRA SALL4 S100A6 BHLHE40 UBXN1 HNRNPA3 FXR1 ZXDC MED7 ING3 TP53BP1 BICRA H2BC5 RAI1 SIN3A NOP58 EHMT2 NFIC CENPF DST ZBTB9 RPS18 SAE1 ZMIZ1 ZNF460 POLD3 THOC1 ZNF462 ZBTB4 DHX9 VCP NAB1 SAFB AHNAK KANSL2 PHF21A TCF12 MAK16 KMT2D KNOP1 ERCC6L2 FOXA1 CDK13 PHF20 ZMYM1 SF3A1 NPM1 HNRNPC RPL10A ZC3H11A SMARCAD1 TAF10 SNRNP40 ZMIZ2 UTP15 BCL11B SF3B1 STAU1 PHF12 DDX3X SP100 C1D ALDOA BPTF EPC2 PROX1 USP39 ZBTB10 TAGLN2 MBTD1 PPHLN1 GNG5 KRT18 RCOR1 RUVBL2 HSPA4 PHF5A RNF40 ILF2 SMAD4 TAF3 TCERG1 ADD3 NELFE XRCC6 BRD7 VAPB PRPF40B HMGXB4 ZNF579 NOP2 NFATC2IP ZNF451 IK ANP32E ZNHIT1 PSME3IP1 SMARCE1 KDM1B PFN1 TOPAZ1 HNRNPA0 SLITRK6 HNRNPA1 ZC3H13 YBX1

Column: ppat.1011477.s001.xlsx-GGK_Phospho_Sites-Gene_names
Genes (153): RSL1D1 TXNL4A MGA OOSP2 SP3 NFRKB NONO MEPCE MYO9B HNRNPC YEATS2 MBD1 KDM2B ZNF451 TRIM33 STAU2 ZBTB2 CCDC178 PRPF40B PPP1R10 TRIM24 BOD1L1 RSF1 CASZ1 ETV4 DIDO1 CBX4 KCTD15 OLAH WIZ CACTIN ZNF281 ZNF460 ERF PNN ZNF280C L3MBTL2 NUFIP2 FAM76B APOB CTCF HDGF LRRIQ1 AUTS2 NOP56 ZNF800 CCDC186 ZNF263 SAFB2 UBTF ATXN2 EPC1 KDELR1 RANGAP1 PRP4K ZNF652 ACIN1 TRA2A MECOM ZNF362 ZNF18 ATP7A KMT2C PPIG PPHLN1 PHF20 ZNF579 FLII SRRM2 EPRS1 RAVER1 ZNF106 BCLAF1 SRRM1 KCTD13 ZBTB4 PIAS1 LRCH1 CPEB4 TRIM28 PROX1 DDX21 YY1 CCNL1 ZBTB9 SUMO1 USP39 MLLT1 POLR1G VIRMA CENPB CLPTM1 ABCA5 DDB2 CCDC63 ZNF354C GZF1 SURF6 PNPLA8 CLK3 ZFHX3 NUCKS1 NOP58 SACS ZC3H14 MECP2 PSMD9 NCOA2 JAKMIP1 ZNF114 FOSL2 TOP1 FOXP1 TAF12 KCTD1 HKDC1 ZNF43 POLR3E TOPORS DNAH1 TCOF1 ABLIM1 HNRNPA1 NAB1 ZNF316 SUPT7L ZNF687 ZXDC ZNF827 RBM25 SF3B1 SAFB GTF2IRD1 PACS2 SLITRK6 CHD9 ZNF789 DKC1 TRMT1L ZNF836 FIP1L1 SIN3B CCNK C14orf93 ERCC6L2 FEM1C ESRRA AXDND1 NWD2 RBM33 RANBP2 TOP2A TP53
